Paper: PMC6889319
Source: Rummagene, which extracts columns of genes from supplementary tables. Genes are given as human symbols even where the study used another organism, and not in the table's order.

Column: 41416_2019_542_MOESM1_ESM.docx-3-KEGG_Pathway_Glycolysis
Caption: selected according to a previously published lists.23–25 Primers sequences are provided in (Supplemental Table **S1**)  Supplemental Information
Genes (13): ADH4, ADH1B, ADH5, ALDH1A3, ADH1C, ALDH1B1, ACSS2, ADH6, ADH7, ALDH2, ACSS1, AKR1A1, ADH1A

Column: 41416_2019_542_MOESM1_ESM.docx-3-KEGG_Pathway_Glycolysis_1
Caption: selected according to a previously published lists.23–25 Primers sequences are provided in (Supplemental Table **S1**)  Supplemental Information
Genes (13): ALDOA, BPGM, ALDH7A1, DLAT, ALDOB, ALDH9A1, ALDOC, DLD, ALDH3B2, ALDH3A2, ALDH3A1, ALDH3B1, ENO1

Column: 41416_2019_542_MOESM1_ESM.docx-3-KEGG_Pathway_Glycolysis_2
Caption: selected according to a previously published lists.23–25 Primers sequences are provided in (Supplemental Table **S1**)  Supplemental Information
Genes (13): FBP1, HK3, FBP2, GCK, G6PC2, HK2, G6PC1, GAPDH, ENO2, GALM, HK1, GPI, ENO3

Column: 41416_2019_542_MOESM1_ESM.docx-3-KEGG_Pathway_Glycolysis_3
Caption: selected according to a previously published lists.23–25 Primers sequences are provided in (Supplemental Table **S1**)  Supplemental Information
Genes (13): LDHAL6B, PFKM, LDHA, PFKP, PDHA1, PCK1, LDHC, PDHB, LDHAL6A, PCK2, PDHA2, PFKL, LDHB

Column: 41416_2019_542_MOESM1_ESM.docx-3-KEGG_Pathway_Glycolysis_4
Caption: selected according to a previously published lists.23–25 Primers sequences are provided in (Supplemental Table **S1**)  Supplemental Information
Genes (10): PGM2, TPI1, PGAM4, PKLR, PGAM2, PGK2, PGAM1, PKM, PGM1, PGK1
